Gene lists read by software from the paper's tables and supplementary files (Rummagene). Names were converted to human gene symbols, whatever the organism studied; row order is not kept.

Genes (175): ACACB, ADAMTS2, ADCY5, AGPAT4, AIDA, AIG1, AP1S3, ARHGEF26, ARNT2, ASB4, ATG7, AXIN1, BAHD1, BAIAP2L1, BBX, BCKDHB, BCL6, BRSK1, CACNG4, CALN1, CAPN3, CAPZB, CCSER1, CDKAL1, CES1, CHLSN, CHRNA5, CIT, CIZ1, CLDN14, CNGA3, CNIH3, COBLL1, CPS1, CREB3L2, CWC15, DNAJB4, DRAM1, EDEM3, EEFSEC, EML4, EPHX1, ERGIC2, ERN1, FAM184B, FAM3C, FAM91A1, FHIP1A, FLI1, FOXP1, FTCD, FUT8, FYCO1, GALNT16, GEN1, GLIS3, GPRC5C, HCLS1, HDHD5, HIVEP3, HNF1B, HNRNPD, HPN, HS6ST1, HYDIN, ICA1, IGF2R, IGSF21, IL36R, INHBC, ITGA9, ITSN2, JMJD6, KALRN, KCNT2, KDM3B, KIAA2012, KLHL18, KLHL25, KRT27, L3MBTL3, L3MBTL4, LRMDA, LRP1B, LSM1, MACROD2, MAN1A2, MAP2K5, MAST2, MCM10, MLXIP, MPDZ, MPPE1, MYLK4, MYO3A, N4BP2L2, NANOG, NELL2, NME8, NR1H4, PARD3B, PCCA, PCYOX1, PCYT1A, PDXDC1, PDZD2, PGAP2, PHKB, PIP4K2A, PLA2G12B, PLEKHA1, PPARA, PPARGC1A, PPP2R5C, PPP6R2, PRKG1, PROSER2, PRR14L, PYGL, RAI14, RALGAPA1, RPH3A, RUNX1, SELL, SEMA6D, SERPINA1, SERPING1, SIGLEC9, SLC14A2, SLC16A12, SLC25A30, SLC4A11, SLCO1B1, SLCO3A1, SLIT2, SMARCA2, SORL1, SOX5, SPATA33, SRSF4, STAT5A, STYXL1, SYNJ2, TAGLN3, TAPT1, TEAD1, TENM2, TENM4, TFEB, TGFBR3, TGIF1, TLK1, TRADD, TRIM2, TRIM41, TTC27, TTC7A, U2SURP, UBASH3B, UBP1, USP39, USP4, VWC2L, WHRN, YKT6, YPEL1, ZBTB16, ZC3H4, ZDHHC18, ZMYM5, ZNF236, ZNF366, ZNF766, ZNF800, ZSWIM7
Column: 41467_2020_20870_MOESM9_ESM.xlsx-Sheet1-Unnamed_11
Caption: Supplementary Data 7

Genes (124): ABCA1, ABCB4, ABO, AKNA, ANO5, AP1B1, APOH, APOL3, ARHGAP29, ATG7, BACH1, BCL2, BORCS5, BRCA1, C1GALT1, CACNA1S, CALCRL, CARS2, CD276, CDKL1, CDKN1A, CFH, CLEC4M, CNTN2, CSF1, CSF1R, CTSD, CTSH, CUX2, DEF6, DENND2D, DLG5, DNAJC13, EFHD1, EFNA1, ERAP2, ERLIN1, FAM227B, FCGR2B, FCHO2, FRK, FUT6, GAB2, GAS6, GCKR, GLB1, GRB2, HARS2, HGFAC, HKDC1, HMCN2, HNF1B, HPR, HPSE2, INHBC, L3MBTL3, LILRB5, LTBR, LY75, MAPT, MARK3, MERTK, MFHAS1, MYH7B, NAP1L4, NINJ1, NLRP3, NOC3L, NOSTRIN, NOX4, NPAS2, ONECUT2, PANK2, PANX1, PDE3A, PEPD, PGS1, PIK3AP1, PKM, PNP, PNPLA3, PPARG, PPARGC1A, PTPRC, PTPRR, PXK, RAB2A, RAB5B, RASIP1, RGL1, RGS6, RHOBTB2, RNF213, RORA, SAMD4A, SDCBP, SHROOM3, SLC2A4, SLC39A12, SLC39A8, SLC45A4, SNX13, SOX6, SPPL3, SRP14, ST3GAL1, ST3GAL4, ST7L, TBC1D9B, TCF7L1, TJP3, TM6SF2, TMEFF1, TMEM150B, TRIM5, TSPAN9, TTC28, WDR41, WDR91, WWC2, ZC3H18, ZNF638, ZNF827, ZPR1
Column: 41467_2020_20870_MOESM4_ESM.xlsx-Sheet1-Unnamed_12
Caption: Supplementary Data 2

Genes (20): ABHD12, ABO, ADH6, ALPL, APOC1, CDA, DHRS9, FADS2, GCKR, HNF1A, IFITM5, LIPC, MBOAT7, NYNRIN, PINX1, POU5F1, PPP1R3A, REEP3, TM6SF2, ZFHX3
Column: 41467_2020_20870_MOESM1_ESM.pdf-5-Nearest
Caption: or ALP using two large cohorts, UK BioBank (UKBB) and BioBank Japan (BBJ) (Fig. **1**)  Supplementary Information

Genes (7): AKNA, DYNLRB2, EFNA1, HKDC1, LRATD2, OSGIN1, ZNF827
Column: 41467_2020_20870_MOESM1_ESM.pdf-9-Unnamed_9
Caption: or ALP using two large cohorts, UK BioBank (UKBB) and BioBank Japan (BBJ) (Fig. **1**)  Supplementary Information

Genes (106): ABCB11, ABCB4, ABCG8, ABO, AGPAT5, AKNA, ALOX5, ANO5, ANPEP, APOE, APOL3, ARID1A, ARL15, BCL2, BPTF, C4orf17, CASP10, CD276, CDK6, CDKN1A, CHEK2, COBLL1, COL4A2, COPS3, CPS1, CYFIP2, DCAF12, DEF6, DLG5, DMTN, E2F3, EFHD1, EFNA1, EFNA5, EI24, EPB41L4B, ERLIN1, FABP1, FRK, FRMD8, FTO, GAB2, GSDMD, HGFAC, HKDC1, HNF1B, IL1R1, ITGA1, JAZF1, KLF10, KLRC2, KRT8, L3MBTL3, LCORL, MACROD2, MAFF, MAST3, MERTK, MET, MLH1, MLIP, MLXIP, MMP15, MYCT1, NIN, NINJ1, NLRP3, NYNRIN, OR2H2, P4HA1, PANX1, PEPD, PIK3AP1, PMFBP1, PNP, PNPLA3, PPARG, PSPH, PTBP1, PTCH1, RORA, S1PR2, SERPINA6, SH2B3, SHROOM3, SKI, SLC12A8, SLC2A2, SLC2A4, SLC33A1, SLCO1B3, SOX6, SPINT2, SRP14, STARD10, STRN, TARS2, TJP3, TM6SF2, TMEM147, TOR1B, TRIM5, UBE2G2, WDR91, ZNF251, ZNF827
Column: 41467_2020_20870_MOESM3_ESM.xlsx-Sheet1-Unnamed_12
Caption: Supplementary Data 1

Genes (19): ABCG5, ABCG8, ANO5, BRCA1, CACNA1S, COL4A2, CPS1, CTSD, ECM1, ERLIN1, EVC, IRF2BP2, LRBA, MERTK, MYRF, S1PR2, SLC39A4, TREH, VARS2
Column: 41467_2020_20870_MOESM31_ESM.xlsx-Sheet1-Unnamed_6
Caption: Supplementary Data 29

Genes (84): A1CF, ACSL6, ADAMTS7, ADGRL2, APOH, ARHGEF28, BCL2L13, BDNF, BEND7, BMAL2, CDK5RAP1, CEP68, CNTN2, COQ3, CYP19A1, DAGLB, DCAF5, DNAJC22, DNM3, EFCAB13, EHF, EPHA1, ETV5, EVA1A, EVA1C, EXOC2, EYA2, EZR, FAM222B, FGFR1, FGFR2, FOXN3, FURIN, GAS6, HFE, HHIP, HMBS, HPSE2, INTS1, KCNU1, LAMA4, LAMA5, LIPA, LRFN5, MAP3K20, MAPK10, MBNL1, MEF2D, MICA, MINK1, NINL, NRAP, NRIP1, PDE4D, PDE6C, PLXNB2, PTPN11, PTPRC, RAP1GAP, RBMS3, RNF213, RNF215, RREB1, RSPO3, RSRP1, SH2B1, SHMT1, SIGLEC9, SLC2A4RG, SLC43A1, SLX4IP, SRM, TGDS, TMC4, TMPRSS11E, TP53INP1, TRPS1, USP3, WWP2, ZBTB7C, ZC3H4, ZC3H7A, ZFPM2, ZNF638
Column: 41467_2020_20870_MOESM7_ESM.xlsx-Sheet1-Unnamed_11
Caption: Supplementary Data 5

Genes (107): AKAP13, ANPEP, ARHGAP45, ARHGEF33, ATXN1, BAIAP2L1, BCL7A, BDNF, BDP1, BEND7, BIN1, BTRC, CCBE1, CCDC116, CCDC125, CCDC97, CDH1, CDS2, CHKA, COBLL1, CRBN, DDX60L, DIPK1A, DNAJC1, DOK2, EFNA5, EXOC6, EYA4, FAM114A1, FAM53A, FAS, FCHSD2, FGFR2, FURIN, GALNT2, GNG7, GRIN2B, HSPA12A, HYDIN, IKZF1, IL18R1, ITPR3, KCNG2, KEAP1, KIAA2012, KIF1B, LAMA5, LPIN1, LPP, LTBP2, MACROD2, MEF2D, MPRIP, MROH6, MYO7A, NAE1, NCAPD3, NFATC2, NRIP1, NYNRIN, OBSCN, PARD3, PARPBP, PDE4D, PDPK1, PFKFB2, PHF21A, PIK3R3, PLXND1, POGLUT3, POM121C, PTCH1, PTPN11, PXMP4, QTGAL, RAB21, RAB34, RBPJ, RILPL2, RMI1, ROCK1, RYR1, SCN4A, SEMA3B, SETDB2, SH3TC1, SIN3A, SKI, SLC22A1, SMG6, SND1, SNX24, SPRY4, SPTBN1, STAT1, STK35, SUFU, TCEA2, TGFBR3, THRB, TLE4, TMEM106B, TOP3A, TPST1, USPL1, WWP2, ZFP36L2
Column: 41467_2020_20870_MOESM8_ESM.xlsx-Sheet1-Unnamed_11
Caption: Supplementary Data 6

Genes (23): ABCG5, ABCG8, ANO5, BRCA1, CACNA1S, COL4A2, CPS1, CTSD, ECM1, ERLIN1, EVC, IRF2BP2, LRBA, MANBA, MERTK, MYRF, NEK9, S1PR2, SLC39A4, TNFRSF11B, TREH, VARS2, WDR81
Column: 41467_2020_Article_20870.nxml--Mendelian_disease_gene
Caption: enzyme-associated variants and Mendelian diseases using the Online Mendelian Inheritance in Man catalog (Table **1**)  Genetic variants associated with both liver enzyme levels and Mendelian disease genesSiftABCG8ABCG5ANO5CPS1ECM1ERLIN1S1PR2CTSDBRCA1MERTKCACNA1SCOL4A2EVCIRF2BP2LRBAMANBAMYRFNEK9SLC39A4TNFRSF11BTREHVARS2WDR81

Genes (648): ABCA1, ABCB11, ABCB4, ABCC10, ABCG8, ABHD12, ABO, ACTG1, ACTR3, ACVR1C, ADAMTSL1, ADH4, ADH6, ADRB1, AGPAT5, AHNAK, AKAP11, AKIP1, AKNA, AKR1C4, AKTIP, ALDOB, ALOX5, ALPK2, ALPL, ANKRD31, ANKRD55, ANO5, ANPEP, AOC1, AP1B1, AP3B1, APBA3, APOB, APOC1, APOE, APOH, APOL3, AQP9, ARHGAP10, ARHGAP25, ARHGAP29, ARHGEF19, ARID1A, ARL15, ARL8B, ARSA, ASB2, ASGR1, ATF1, ATG12, ATG16L1, ATG7, ATP5F1B, ATP5IF1, ATXN2, AZIN1, B3GAT1, B4GALNT3, B4GALT1, BACH1, BAG3, BAZ1A, BAZ2A, BCAS1, BCL2, BEST1, BHLHE40, BLID, BMP8A, BORCS5, BPTF, BRCA1, BRWD1, BTBD3, C11orf58, C1GALT1, C1orf115, C4orf17, C8orf74, CACNA1S, CACUL1, CALCOCO2, CALCRL, CALD1, CARS2, CASP10, CBX1, CCDC126, CCDC134, CCDC170, CCNL1, CCR1, CD276, CDA, CDC42BPB, CDC5L, CDH6, CDH8, CDH9, CDK6, CDKL1, CDKN1A, CDO1, CDYL2, CELF6, CELSR2, CENPW, CETN3, CETP, CFAP276, CFH, CFL2, CHEK2, CIMIP1, CIPC, CITED2, CLEC16A, CLEC4M, CNOT1, CNTN2, COBLL1, COG5, COL4A2, COL8A1, COLEC10, COLEC11, COPS3, CPS1, CSF1, CSF1R, CSRNP3, CTSD, CTSH, CTSK, CTSS, CUX2, CXADR, CXXC4, CYFIP2, CYP19A1, CYP20A1, CYP24A1, CYP2C18, CYP4F2, DAB2, DCAF12, DCBLD2, DCTN6, DDR1, DEF6, DENND2B, DENND2D, DGAT2, DHRS9, DHX35, DLG4, DLG5, DLX4, DMTN, DNAJC13, DNAJC8, DPP10, DR1, DTNBP1, DUSP12, DUSP6, DYNLRB1, DYNLRB2, E2F3, EBF1, ECI1, EDEM2, EFHD1, EFNA1, EFNA5, EGLN2, EI24, EIF2B2, ELOVL6, ENPEP, ENPP3, EPB41L4B, EPHA2, EPHA8, ERAP2, ERCC6L2, ERLIN1, ETS2, ETV6, EVC, EVI2B, EVI5L, EXOC3L4, EYA1, FABP1, FADS2, FAM227B, FAM43B, FAM47E, FAM47E-STBD1, FAM76B, FBXO11, FCGR2B, FCGR3A, FCHO2, FCRLB, FERRY3, FGF9, FGFBP3, FGFRL1, FGGY, FHIP2A, FKBP7, FMN2, FNBP1L, FOXF1, FOXN2, FRK, FRMD5, FRMD8, FSCN2, FTO, FUBP3, FUT3, FUT6, FUT9, GAB2, GALK1, GALNT3, GAS6, GCKR, GCNT4, GFOD1, GLB1, GLDC, GLI2, GOT2, GPAM, GPLD1, GPR156, GPR180, GRB2, GSDMC, GSDMD, GSK3B, GSTA1, GSTT2B, GSX1, H3-3B, HARS2, HBS1L, HDLBP, HELLS, HERPUD1, HGFAC, HKDC1, HLA-DQA1, HLA-DRB1, HLX, HMCN2, HNF1A, HNF1B, HOMEZ, HPR, HPSE2, HSD17B13, HSPA6, IER3, IFI30, IFITM5, IL1R1, IL1RN, IL36G, IL37, IL38, IL6R, INHBB, INHBC, INPP5D, INPP5F, IRF1, IRF2BP2, IRF2BPL, IRF8, IRS1, IRX3, IRX5, ITGA1, ITGA4, ITPR2, JAZF1, JUN, KCNJ2, KDM4C, KIAA1614, KIRREL3, KITLG, KLF10, KLF12, KLF5, KLHL8, KLRC2, KLRC3, KPNA4, KRAS, KRT78, KRT8, L3MBTL3, LARP1B, LCLAT1, LCORL, LCT, LDLRAD4, LEKR1, LEPR, LILRB5, LIMS1, LIPC, LMNTD1, LMO4, LRBA, LSM14B, LTBP3, LTBR, LY75, LY75-CD302, LYPLAL1, MACC1, MACROD2, MAF, MAFB, MAFF, MAL2, MANBA, MANEA, MAP1LC3A, MAP3K1, MAP3K7CL, MAPT, MARK3, MAST3, MBOAT7, MCM6, MCTP2, MEF2C, MERTK, MET, MFGE8, MFHAS1, MGAT5, MIF, MIMS1, MLH1, MLIP, MLXIP, MLXIPL, MLYCD, MMP15, MOGAT2, MPV17L2, MSANTD3-TMEFF1, MSC, MSL2, MTARC1, MYB, MYC, MYCT1, MYH7B, MYO1B, NANOS1, NAP1L4, NCEH1, NCOA2, NEDD4L, NEK2, NF1, NFATC1, NFATC3, NFE2L1, NHLRC2, NIN, NINJ1, NIPAL1, NLRP3, NMBR, NOC3L, NOSTRIN, NOTCH1, NOX4, NPAS2, NPHP3, NR2F2, NT5DC1, NTN5, NUCKS1, NUP160, NYAP2, NYNRIN, OASL, ONECUT2, OR10H1, OR2H2, OSGIN1, OTUB2, P2RX7, P4HA1, PAG1, PANK2, PANX1, PAQR9, PARP6, PCCB, PCIF1, PCOLCE2, PDE3A, PDE4B, PDX1, PEPD, PGAP3, PGF, PGS1, PIK3AP1, PINX1, PKD2, PKD2L1, PKM, PKN2, PLCL1, PLEKHA3, PLTP, PMEPA1, PMFBP1, PNKD, PNP, PNPLA3, POM121L2, POU5F1B, PPARD, PPARG, PPARGC1A, PPP1R21, PPP1R3B, PPP1R3E, PRB2, PRKAR1A, PRKCI, PRKD2, PRL, PROX1, PSMG1, PSPH, PSRC1, PTBP1, PTCH1, PTEN, PTGER4, PTGES3, PTPRC, PTPRJ, PTPRR, PXK, RAB2A, RAB3IL1, RAB5B, RASIP1, RBM5, RBM6, RBPMS, REEP3, RER1, RFX6, RGL1, RGS6, RHOBTB2, RHPN2, RIC1, RIC8B, RILPL2, RIN3, RNF20, RNF213, RNLS, RORA, RPGRIP1L, RPL21, RPL27A, RPS7, RRBP1, RREB1, RSPO3, S1PR2, SAMD10, SAMD4A, SAPCD2, SATB1, SATB2, SBK1, SCGB1A1, SDCBP, SEC16A, SEC16B, SEMA4B, SENP7, SERPINA6, SESN2, SESN3, SGCG, SH2B3, SHANK3, SHROOM3, SIRT5, SKI, SKIL, SLC12A8, SLC17A1, SLC1A3, SLC22A5, SLC25A13, SLC2A2, SLC2A4, SLC30A1, SLC30A10, SLC33A1, SLC39A12, SLC39A8, SLC45A4, SLCO1B3, SMAD7, SMARCD2, SMU1, SMYD2, SNX13, SOCS1, SOX4, SOX6, SOX7, SOX9, SP7, SPINT2, SPPL3, SPTBN1, SPTLC3, SREBF2, SRL, SRP14, SSPN, ST3GAL1, ST3GAL3, ST3GAL4, ST7L, STARD10, STRN, STRN4, SUPT3H, TAB1, TAC4, TARS2, TBC1D4, TBC1D5, TBC1D9B, TBL2, TCF7L1, TECTB, TET2, TFAP4, THNSL2, TIPE3, TJP3, TLCD2, TM4SF1, TM4SF4, TM6SF2, TMBIM1, TMEFF1, TMEM106B, TMEM147, TMEM150B, TMEM167A, TMEM167B, TMEM176A, TMEM196, TMEM263, TMPRSS11E, TMPRSS12, TNFRSF11A, TNFRSF11B, TNFSF10, TNFSF11, TNIP1, TNKS, TNKS2, TOMM20, TONSL, TOR1B, TRDMT1, TREH, TRIB1, TRIM5, TRIM59, TRIM8, TRIP6, TSPAN9, TTC28, TXK, TXNDC11, UAP1L1, UBAP2, UBASH3B, UBD, UBE2D3, UBE2E3, UBE2G2, UNK, USP12, USP25, USP34, USP43, VEGFA, VGLL2, VIM, WDR41, WDR73, WDR81, WDR91, WIPI1, WWC2, XBP1, XCR1, XPO6, ZBTB20, ZC3H18, ZFAND4, ZFHX3, ZFP28, ZFPM1, ZKSCAN8, ZNF251, ZNF318, ZNF391, ZNF512B, ZNF638, ZNF704, ZNF827, ZNRF3, ZPR1, ZSCAN2, ZSCAN9
Column: 41467_2020_20870_MOESM32_ESM.xlsx-Sheet1-Supplementary_Data_30_Expression_of_prioritized_genes_associated_with_liver_enzyme_increasing-alleles_in_liver_single_cell_RNAseq_data_summary
Caption: Supplementary Data 30

Genes (129): ABHD12, ABO, ACVR1C, ADAMTSL1, AGPAT5, AKR1C4, ALPL, AP3B1, APBA3, APOB, APOC1, APOL3, ARHGAP10, ARHGAP25, ATXN2, AZIN1, B3GAT1, B4GALNT3, BMP8A, CALCOCO2, CALD1, CCDC126, CCDC170, CDYL2, CNOT1, COG5, COL4A2, CYP19A1, CYP20A1, DENND2B, DLG5, DR1, DTNBP1, EBF1, ECI1, EDEM2, ENPP3, EPHA8, EVC, FADS2, FAM47E, FERRY3, FGFRL1, FHIP2A, FMN2, FRMD5, FUBP3, GAS6, GCKR, GPLD1, GPR180, GSTA1, HDLBP, HNF1A, IL6R, ITGA1, KIAA1614, LARP1B, LCLAT1, LEPR, LIMS1, LRBA, LSM14B, LTBP3, MAFF, MANBA, MAPT, MBOAT7, MFGE8, MGAT5, MLIP, MLXIPL, MYO1B, NCOA2, NFATC1, NFATC3, NLRP3, NPHP3, NTN5, NUCKS1, NYNRIN, PGAP3, PINX1, PKD2, PKD2L1, PPARD, PPARG, REEP3, RER1, RGS6, RHPN2, RIC1, RIN3, RRBP1, RREB1, S1PR2, SEC16B, SEM1, SEMA4B, SENP7, SLC17A1, SLC1A3, SLC33A1, SMAD7, SP7, SPTBN1, ST3GAL3, TAB1, TM4SF4, TM6SF2, TMBIM1, TMEM106B, TMPRSS11E, TNFRSF11A, TNFRSF11B, TNIP1, TONSL, TREH, TRIM5, TRIM8, TRIP6, TXNDC11, USP34, USP43, ZBTB20, ZFAND4, ZFP28, ZFPM1, ZNF827
Column: 41467_2020_20870_MOESM5_ESM.xlsx-Sheet1-Unnamed_12
Caption: Supplementary Data 3

Paper: PMC7865025
